Paper: PMC4613685
Source: Rummagene, which extracts columns of genes from supplementary tables. Genes are given as human symbols even where the study used another organism, and not in the table's order.

Column: bsr035e212.nxml--Marker
Genes (10): ICAM1, CDH5, CD44, CD55, CD34, TFRC, VCAM1, CD59, MME, CD9
